Paper: PMC9471277
Source: Rummagene, which extracts columns of genes from supplementary tables. Genes are given as human symbols even where the study used another organism, and not in the table's order.

Column: CTM2-12-e1048-s001.docx-4-Protein
Caption: energy density of the diets (ssniff Spezialdiäten GmbH, Soest, Germany) are listed in Table **S1**  Supporting Information  Click here for additional data file
Genes (21): APOC2, ARG1, CCL2, CCR2, CES1, FAS, FBP1, G6PC1, HMOX1, IL6, IL6R, IRS2, LPL, MRC1, NFE2L1, PC, PCK2, SCD, SIRT1, SLC2A4, TFAM

Column: CTM2-12-e1048-s001.docx-5-Gene
Caption: energy density of the diets (ssniff Spezialdiäten GmbH, Soest, Germany) are listed in Table **S1**  Supporting Information  Click here for additional data file
Genes (9): CPT1A, CXCL8, GAPDH, IL1R1, IL1RAP, NR1H4, PPARA, PPARGC1A, SREBF1
